Paper: PMC6461884
Source: Rummagene, which extracts columns of genes from supplementary tables. Genes are given as human symbols even where the study used another organism, and not in the table's order.

Column: 41416_2019_381_MOESM6_ESM.xlsx-SNVverified-Unnamed_18
Caption: for potential effect on splicing using Alamut Software. Details are provided in Supplementary Tables S4-**S6**  Supplementary Table S6
Genes (53): LPCAT1, TAF7, DNAJB1, ABCC3, RUBCN, CPSF3, POLR3K, KCNQ4, CLCF1, CARD11, ZNFX1, OBI1, LRRC10, CHRNA2, ARHGEF10L, GCOM1, NDUFV1, MTOR, TMEM147, SMARCAD1, CA5A, CROCC, SYT7, CCKBR, ASAP1, SMARCA2, MYOM3, SETD6, KAT6A, KREMEN1, UACA, ZDHHC6, CSE1L, APOL3, PIAS1, CFP, KCNK5, NRXN1, KEAP1, TTF2, SNX20, DNAJB5, PDLIM7, TTN, EIF5B, CCND2, BICD1, SHOX, FREM2, BRCA1, SLCO4A1, NRXN3, PIK3R5

Column: 41416_2019_Article_381.nxml--Tumour
Caption: exploited. Comparison of the primary tumours with the matched normal provided a set of **1**  Somatic mutation-derived protein variantsGCNIST1382TTNLPCAT1CHRNA2KAT6ASYT7BICD1FREM2POLR3KSNX20SETD6CA5ABRCA1TMEM147SLCO4A1T3209NRXN1TAF7PDLIM7CCKBRRNF219GCOM1ABCC3ZNFX1SHOXT6107UACADNAJB1T618ARHGEF10LMYOM3TTF2KIAA0226SMARCAD1ASAP1DNAJB5ZDHHC6CLCF1NDUFV1LRRC10PIAS1KEAP1CSRP2BPCSE1LAPOL3CFP
Genes (41): ABCC3, CSE1L, SLCO4A1, CCKBR, ARHGEF10L, KAT6A, TTF2, DNAJB1, POLR3K, NRXN1, CA5A, RUBCN, BICD1, FREM2, CLCF1, ZNFX1, GCOM1, ASAP1, CHRNA2, PIAS1, APOL3, TTN, PDLIM7, LRRC10, SYT7, SNX20, UACA, MYOM3, TAF7, TMEM147, SETD6, LPCAT1, BRCA1, ZDHHC6, CFP, DNAJB5, NDUFV1, OBI1, SHOX, KEAP1, SMARCAD1

Column: 41416_2019_381_MOESM5_ESM.xlsx-Structural_Variants-Unnamed_21
Caption: SNV and 9 out of 15 structural variants (Fig. 1b, Supplementary Tables S4 and **S5**)  Supplementary Table S5
Genes (45): PARD3B, CAMSAP2, ZMYM4, ORC4, CAMK1D, PRODH, RNF220, BNIP5, TYW3, SPIRE1, BLTP3A, PIK3R1, DIP2A, B3GALT2, PMF1, GRID2, OBSCN, ALG10, CALN1, WNT7B, CNTNAP2, SESTD1, ROBO1, LIMK1, PPP4R2, LGR4, AGRN, TBCD, KIF1A, SLIT1, SMG6, UBR5, ATP8A1, NEGR1, XPO4, AUTS2, NRG3, PRDM16, NBAS, IMMP2L, JARID2, IQSEC3, MACROD2, VAV1, VWF

Column: 41416_2019_381_MOESM5_ESM.xlsx-Structural_Variants-Unnamed_24
Caption: SNV and 9 out of 15 structural variants (Fig. 1b, Supplementary Tables S4 and **S5**)  Supplementary Table S5
Genes (44): CAMK1D, GRID2, MBD5, LRRN3, SPECC1L, LGR4, KTN1, CNTNAP2, TBCD, PRMT2, GLT1D1, CD9, TMEM53, OVCH1, GLIS3, WDR74, XPO4, GALNT17, PRDM16, IQSEC3, DCAF12L1, AGRN, VAV1, NRG3, RNF20, ZMYM4, SESTD1, MACROD2, MDM4, SMG6, PARD3B, ARSD, NBAS, EMB, SPIRE1, OBSCN, JARID2, ALG10, NTM, RBMS3, NLRX1, NEGR1, BNIP5, CFH

Column: 41416_2019_381_MOESM5_ESM.xlsx-Structural_Variants-Unnamed_32
Caption: SNV and 9 out of 15 structural variants (Fig. 1b, Supplementary Tables S4 and **S5**)  Supplementary Table S5
Genes (34): TBCD, ORC4, OBSCN, GRID2, NRG3, CCDC171, NEGR1, NBAS, IQSEC3, SMG6, BLTP3A, MECR, KALRN, PRDM1, CALN1, MAN1A1, AUTS2, PARD3B, KIF1A, WNT7B, DIP2A, LIMK1, CAMK1D, OVCH1, MACROD2, IMMP2L, UBR5, XPO4, RNF220, AGRN, PRODH, SLIT1, ZMYM4, CNTNAP2

Column: 41416_2019_381_MOESM5_ESM.xlsx-Structural_Variants-Unnamed_33
Caption: SNV and 9 out of 15 structural variants (Fig. 1b, Supplementary Tables S4 and **S5**)  Supplementary Table S5
Genes (38): ARSD, TTC17, MACROD2, ZMYM4, CCDC171, PRDM1, NTM, RRP12, ADAMTS18, PARD3B, AGRN, CAMK1D, PTPRU, NEGR1, ZNF469, SMG6, KTN1, TMEM53, GRID2, TBCD, JARID2, XPO4, NRG3, GALNT17, PRMT2, KALRN, CNTNAP2, GLIS3, RBMS3, CAMSAP2, CFH, RNF20, MBD5, OBSCN, IQSEC3, SPECC1L, OVCH1, NBAS
